Paper: PMC11911335 (part 2 of 3)
Gene lists read by software from the paper's tables and supplementary files (Rummagene). Names were converted to human gene symbols, whatever the organism studied; row order is not kept.

Column: Table2.xlsx-CM_like_epi_IGF2_up-featurekey
Genes (2233): A1BG, AAMP, AASDHPPT, ABCF1, ABCF2, ABHD17A, ABRACL, ABT1, ACAT2, ACOT1, ACOT4, ACOT7, ACP1, ACTB, ACTG1, ACTL6A, ADH5, ADI1, ADISSP, ADM, ADO, ADRA2C, ADRM1, AFM, AGPAT2, AGTRAP, AHCY, AHSA1, AHSP, AIF1, AIMP1, AIP, AIRIM, AK1, AK6, AKAP12, AKIRIN1, AKIRIN2, AKR1B1, AKR7A2, ALDH1B1, ALDH9A1, ALDOA, ALDOC, ALG3, ALKBH2, ALKBH7, ALYREF, AMHR2, AMOTL2, ANAPC11, ANAPC13, ANAPC15, ANAPC16, ANP32A, ANP32B, ANP32E, ANTKMT, ANXA5, AP1S1, AP2M1, AP2S1, APEH, APEX1, APH1A, APOA1, APOBEC3H, APOC1, APOE, APOO, APRT, ARF1, ARF3, ARF4, ARF5, ARF6, ARFRP1, ARHGDIA, ARL1, ARL10, ARL14EPL, ARL16, ARL2, ARL2BP, ARL3, ARL4D, ARL5B, ARL6IP1, ARL6IP4, ARLN, ARPC1A, ARPC1B, ARPC2, ARPC3, ARPC4, ARPC5, ARPC5L, ARPP19, AS3MT, ASNSD1, ATF4, ATG101, ATOX1, ATP5F1A, ATP5F1B, ATP5F1C, ATP5F1D, ATP5F1E, ATP5IF1, ATP5MC1, ATP5MC2, ATP5MC3, ATP5ME, ATP5MF, ATP5MG, ATP5MJ, ATP5MK, ATP5PB, ATP5PD, ATP5PF, ATP5PO, ATP6V0B, ATP6V0C, ATP6V0E1, ATP6V0E2, ATP6V1F, ATP6V1G1, ATRAID, ATXN2L, ATXN7L3, ATXN7L3B, AURKA, AURKAIP1, AURKB, AURKC, B2M, B3GALT6, B9D2, BACC1, BAD, BAG1, BAG6, BAMBI, BANF1, BAX, BBC3, BBLN, BCAP31, BCAS2, BCKDK, BCL10, BCL2L12, BEND5, BEX3, BEX4, BGLAP, BIRC5, BLOC1S1, BLOC1S4, BLVRA, BNIP3, BOD1, BOLA1, BOLA2, BOLA2-SMG1P6, BOLA2B, BOLA3, BOP1, BRI3, BRIX1, BRK1, BRMS1, BST2, BTF3, BTF3L4, BTG1, BTG3, BUB3, BUD23, BUD31, BYSL, BZW1, C11orf58, C11orf68, C11orf91, C11orf98, C12orf43, C12orf57, C14orf119, C15orf61, C17orf58, C18orf21, C19orf33, C19orf53, C19orf73, C1QB, C1QBP, C1QL4, C1QTNF4, C1orf122, C1orf174, C1orf53, C1orf74, C20orf204, C6orf120, C6orf52, C8orf33, C8orf82, C9orf40, C9orf78, CA7, CACYBP, CALHM6, CALM1, CALM2, CALM3, CALR, CAMK2N1, CAMLG, CAP1, CAPG, CAPNS1, CARD9, CASP3, CBR1, CBX1, CBX2, CBX3, CBX5, CCDC106, CCDC107, CCDC121, CCDC124, CCDC142, CCDC167, CCDC184, CCDC22, CCDC25, CCDC34, CCDC43, CCDC51, CCDC59, CCDC71L, CCDC85B, CCDC86, CCL2, CCNA1, CCNA2, CCNB1, CCNB1IP1, CCNB2, CCND2, CCNE1, CCNG1, CCNI, CCNQ, CCRL2, CCSAP, CCT2, CCT3, CCT4, CCT5, CCT6A, CCT7, CCT8, CD14, CD164, CD24, CD2BP2, CD320, CD52, CD59, CD63, CD7, CD81, CDC14C, CDC20, CDC25A, CDC26, CDC34, CDC37, CDC42, CDC42EP5, CDC5L, CDC6, CDCA3, CDCA4, CDCA5, CDCA7L, CDCA8, CDK1, CDK2AP1, CDK2AP2, CDK4, CDK5, CDK6, CDKN1C, CDKN2AIP, CDKN2D, CDKN3, CDT1, CDV3, CEBPB, CENPA, CENPF, CENPH, CENPM, CENPS, CENPU, CENPV, CENPW, CENPX, CEP15, CETN2, CETP, CFAP20, CFAP298, CFAP68, CFC1, CFC1B, CFL1, CFL2, CHCHD1, CHCHD2, CHCHD4, CHCHD5, CHCHD7, CHD4, CHEK1, CHID1, CHMP1B, CHMP2A, CHMP5, CHRAC1, CIAO2B, CIAPIN1, CIART, CIB1, CIB2, CIRBP, CISD2, CITED1, CITED2, CITED4, CKB, CKLF, CKS1B, CKS2, CLDN3, CLEC10A, CLEC3B, CLIC1, CLNS1A, CLPP, CLSPN, CLTA, CLTB, CLVS1, CMAS, CMC4, CMTM3, CNBP, CNFN, CNIH2, CNIH4, CNP, COA3, COA4, COA5, COA6, COMMD3, COMMD4, COMMD5, COMMD6, COMMD7, COMMD8, COPE, COPRS, COPS6, COPS9, COPZ1, CORO1A, CORO1B, CORO7-PAM16, CORT, COTL1, COX14, COX17, COX4I1, COX5A, COX5B, COX6A1, COX6B1, COX6C, COX7A2, COX7A2L, COX7B, COX7C, COX8A, COXFA4, CPA1, CPTP, CRABP2, CREB3, CRIP2, CRYGD, CSAG1, CSDE1, CSNK2A2, CSNK2A3, CSNK2B, CSRP2, CST3, CSTB, CTXN1, CUEDC2, CUTA, CWC15, CXCR4, CXXC5, CYB5A, CYC1, CYCS, CYP27B1, CZIB, DAD1, DAXX, DBI, DBNDD2, DBP, DCAF13, DCK, DCLRE1B, DCTN2, DCTN3, DCTPP1, DCXR, DDA1, DDAH2, DDIT3, DDIT4, DDOST, DDT, DDX18, DDX23, DDX27, DDX39A, DDX41, DDX5, DDX54, DEDD2, DEFB118, DEK, DEMA1, DEXI, DGCR6L, DGUOK, DHFR, DHPS, DIABLO, DKC1, DLK1, DLL3, DMAC1, DMAC2, DMRTB1, DNAJA1, DNAJA2, DNAJC19, DNAJC25-GNG10, DNAJC4, DNAJC8, DNLZ, DNPH1, DNTTIP2, DOHH, DPCD, DPH3, DPM2, DPM3, DPP3, DPY30, DPYSL4, DR1, DRAP1, DSTN, DTYMK, DUSP1, DUSP14, DUSP23, DUSP4, DUSP5, DUSP6, DUSP9, DUT, DYNC2I2, DYNLL1, DYNLL2, DYNLRB1, DYNLT1, DYNLT3, EBNA1BP2, EBP, EBPL, ECEL1, ECH1, ECHDC3, ECHS1, ECI1, ECI2, EDF1, EEF1A1, EEF1AKMT4, EEF1B2, EEF1D, EEF1E1, EEF1G, EEF2, EFNA4, EI24, EID1, EID2, EIF1, EIF1AD, EIF1AX, EIF1AY, EIF1B, EIF2S2, EIF2S3, EIF3A, EIF3C, EIF3CL, EIF3D, EIF3E, EIF3F, EIF3G, EIF3H, EIF3I, EIF3K, EIF3L, EIF3M, EIF4A1, EIF4A2, EIF4A3, EIF4B, EIF4E2, EIF4EBP1, EIF4EBP2, EIF4G2, EIF4H, EIF5, EIF5A, EIF5AL1, EIF6, ELOB, ELOC, ELOF1, EMC4, EMC6, EMC7, EMD, EMP3, ENC1, ENDOG, ENHO, ENO1, ENY2, EPRS1, ERCC1, ERG28, ERH, ERP29, ERVK3-1, ESD, ESM1, ETFB, ETHE1, ETV2, EVA1B, EXOSC4, EXOSC5, F8A1, F8A2, FAAP20, FAAP24, FABP5, FADD, FAH, FAM162A, FAM174C, FAM209A, FAM229B, FAM241B, FAM32A, FAM50A, FAM50B, FAM89B, FANCF, FARSA, FASTKD4, FAU, FBL, FBXL15, FBXO45, FBXO5, FBXW9, FCER1G, FCGR3A, FCMR, FCN1, FDX1, FDXACB1, FEN1, FGF8, FGFRL1, FH, FIBP, FIS1, FKBP1A, FKBP1B, FKBP1C, FKBP2, FKBP3, FKBP4, FKBPL, FLYWCH2, FMC1, FMC1-LUC7L2, FNDC10, FOXC1, FOXC2, FOXI2, FOXS1, FRAT2, FRG1, FSCN1, FSCN3, FSD1, FTH1, FTL, FUNDC1, FUNDC2, FUOM, FXYD1, G6PD, GABARAP, GABARAPL2, GADD45A, GADD45GIP1, GALK1, GAMT, GAPDH, GARIN5A, GATA5, GBA3, GCHFR, GCSH, GEMIN6, GET3, GFER, GFUS, GGACT, GGCT, GHITM, GIMAP4, GIMAP7, GINS2, GLO1, GLOD4, GLRX2, GLRX5, GLUL, GMNN, GMPR2, GNAI2, GNAI3, GNAS, GNB2, GNG10, GNG11, GNG3, GNG5, GNL2, GNPDA1, GOLGA7, GPANK1, GPN1, GPN3, GPR27, GPS1, GPX1, GPX4, GPX7, GRHPR, GRPEL1, GRPEL2, GRWD1, GSTM3, GSTO1, GSTP1, GTF2A2, GTF2F1, GTF2H5, GTF3A, GTF3C4, GTF3C6, GUK1, GYPC, H1-1, H1-10, H1-2, H1-3, H1-4, H1-5, H2AC11, H2AC12, H2AC13, H2AC14, H2AC16, H2AC17, H2AC18, H2AC19, H2AC20, H2AC25, H2AC4, H2AC8, H2AJ, H2AX, H2AZ1, H2AZ2, H2BC11, H2BC12, H2BC12L, H2BC13, H2BC17, H2BC3, H2BC6, H2BC7, H3-3A, H3-3B, H3C10, H3C11, H3C12, H3C13, H3C15, H3C2, H3C4, H3C7, H3C8, H4C11, H4C12, H4C3, H4C5, H4C6, HAND1, HAND2, HAUS1, HAUS7, HAX1, HBA1, HBA2, HBB, HBQ1, HCCS, HCFC1R1, HCST, HDAC1, HDAC2, HDDC2, HDDC3, HDGF, HDGFL2, HEBP2, HERC5, HES1, HES6, HEXIM2, HEY1, HHEX, HIGD2A, HIKESHI, HILPDA, HINT1, HINT2, HIRIP3, HLA-DPA1, HLA-DPB1, HLA-DRA, HMG20B, HMGA1, HMGB1, HMGB2, HMGB3, HMGN1, HMGN2, HMGN3, HMMR, HNRNPA0, HNRNPA1, HNRNPA1L2, HNRNPA2B1, HNRNPA3, HNRNPAB, HNRNPC, HNRNPD, HNRNPDL, HNRNPF, HNRNPH2, HNRNPH3, HNRNPK, HNRNPM, HNRNPR, HNRNPU, HNRNPUL2, HOMER3, HOOK2, HOXA1, HOXA11, HOXB1, HOXB2, HOXB5, HOXB7, HOXB9, HOXC10, HOXC11, HOXC5, HOXD1, HPDL, HPF1, HPS6, HRAS, HSBP1, HSD17B1, HSD17B10, HSD17B8, HSP90AA1, HSP90AB1, HSPA1A, HSPA1B, HSPA1L, HSPA4, HSPA5, HSPA8, HSPB8, HSPBP1, HSPD1, HSPE1, HTATSF1, HTRA2, HYI, HYPK, ICAM3, ID1, ID3, ID4, IDH2, IDH3B, IDH3G, IDI1, IER3, IER3IP1, IER5L, IFI16, IFI27L2, IFI30, IFIT5, IFITM1, IFITM2, IFITM3, IFT22, IFT25, IFT70A, IGBP1, IGF2, IGFBP2, IK, IL19, IL22, ILF2, IMP3, IMP4, IMPDH2, INAFM1, ING1, ING2, INSL3, INTS5, IPO13, IPO4, IRF2BP1, IRF2BP2, IRF2BPL, ISCA1, ISCA2, ISCU, ISOC1, ISOC2, ISY1, ISYNA1, ITM2B, ITM2C, JAGN1, JMJD8, JPT1, JTB, JUNB, JUND, KCNQ2, KDELR1, KGD4, KHDRBS1, KHSRP, KIAA1143, KIF2C, KIF4B, KIF5B, KLF10, KLHDC9, KLHL9, KLK6, KLK8, KNOP1, KNSTRN, KPNA2, KRT10, KRT18, KRT19, KRT27, KRTCAP2, KTI12, KXD1, LAGE3, LAMTOR1, LAMTOR2, LAMTOR3, LAMTOR4, LAMTOR5, LAP3, LAPTM4A, LAPTM4B, LASP1NB, LBH, LBHD1, LBX2, LDHA, LDHB, LENG1, LGALS1, LGALS14, LGALS7, LGALS7B, LGALSL, LHX9, LIMD2, LIN7C, LINGO1, LIPT2, LLPH, LMNB1, LMNB2, LOC102724023, LOC102724594, LRATD1, LRRC24, LRRC42, LRRC59, LRWD1, LSM1, LSM10, LSM2, LSM3, LSM4, LSM5, LSM6, LSM7, LSM8, LST1, LTAP1, LTC4S, LUM, LY6E, LYAR, LYL1, LYPD1, LYPD3, LYPLA2, LYZ, LZIC, MACROH2A1, MAD2L1, MAD2L1BP, MAD2L2, MAF1, MAG, MAGEA2, MAGEA2B, MAGEA3, MAGED2, MAGEF1, MAGEH1, MAGOH, MAGOHB, MANF, MAP1LC3B, MAP1S, MAP2K2, MAPK7, MAPRE1, MARCKS, MARCKSL1, MAZ, MCM2, MCM3, MCM4, MCM7, MCRIP1, MCRIP2, MCRS1, MCTS1, MCUR1, MDH1, MDH2, MDK, MDP1, MEA1, MEAF6, MECOM, MED16, MED18, MED19, MED28, MED30, MED8, MEPCE, MESP1, MEST, METRN, METTL1, METTL18, METTL23, METTL26, METTL5, METTL9, MEX3B, MEX3D, MFAP1, MGST3, MICOS10, MICOS10-NBL1, MICOS13, MIDN, MIEN1, MIF, MIIP, MIMS2, MIS18A, MKI67, MKNK2, MLF2, MLLT11, MLST8, MMADHC, MMP1, MMP8, MND1, MOB1A, MOB4, MOCS2, MOCS3, MORF4L1, MORF4L2, MORN2, MPC2, MPLKIP, MPND, MPP1, MPST, MPV17L2, MRFAP1, MRFAP1L1, MRGBP, MRM2, MRPL10, MRPL11, MRPL12, MRPL13, MRPL14, MRPL15, MRPL16, MRPL17, MRPL18, MRPL2, MRPL20, MRPL21, MRPL22, MRPL23, MRPL27, MRPL28, MRPL32, MRPL34, MRPL35, MRPL36, MRPL37, MRPL38, MRPL4, MRPL40, MRPL41, MRPL42, MRPL43, MRPL44, MRPL46, MRPL47, MRPL49, MRPL50, MRPL51, MRPL52, MRPL53, MRPL54, MRPL55, MRPL57, MRPL58, MRPL9, MRPS10, MRPS12, MRPS14, MRPS15, MRPS17, MRPS18A, MRPS18B, MRPS18C, MRPS2, MRPS21, MRPS23, MRPS24, MRPS26, MRPS30, MRPS33, MRPS34, MRPS7, MS4A6A, MSL3, MSRB1, MSRB2, MT-ATP6, MT-CO1, MT-CO2, MT-CO3, MT-CYB, MT-ND1, MT-ND3, MT-ND4, MT-ND5, MT1A, MT1F, MT1G, MT1X, MT2A, MT3, MTCH1, MTFP1, MTHFD2, MTPN, MTX1, MYCBP, MYDGF, MYG1, MYL12A, MYL12B, MYL6, MYL6B, MZT1, MZT2A, MZT2B, NAA10, NABP2, NACA, NACA2, NACAD, NAE1, NAGS, NANS, NAP1L1, NARS1, NASP, NAXE, NBL1, NCBP2, NCBP2AS2, NDN, NDUFA1, NDUFA11, NDUFA12, NDUFA13, NDUFA2, NDUFA3, NDUFA5, NDUFA6, NDUFA7, NDUFA8, NDUFA9, NDUFAB1, NDUFAF3, NDUFAF4, NDUFAF8, NDUFB1, NDUFB10, NDUFB11, NDUFB2, NDUFB3, NDUFB4, NDUFB5, NDUFB6, NDUFB7, NDUFB8, NDUFB9, NDUFC1, NDUFC2, NDUFC2-KCTD14, NDUFS3, NDUFS4, NDUFS5, NDUFS6, NDUFS7, NDUFS8, NDUFV2, NEDD8, NEDD8-MDP1, NEIL2, NEK2, NELFE, NENF, NES, NFIL3, NFKBIA, NFKBIE, NFKBIL1, NFYB, NGRN, NHERF1, NHLRC1, NHP2, NICOL1, NIFK, NIP7, NIT2, NKAP, NKAPD1, NKIRAS2, NLE1, NMB, NME1, NME1-NME2, NME2, NME4, NNAT, NOB1, NOC4L, NOL7, NOLC1, NONO, NOP10, NOP16, NOP53, NOSIP, NOTCH2NLB, NPM1, NPM3, NR0B1, NR2C2AP, NR2F1, NR2F2, NR2F6, NRAS, NRBF2, NRGN, NSA2, NSMCE1, NSMCE3, NT5C3B, NT5DC2, NTAN1, NTAQ1, NTF4, NTHL1, NTMT1, NUBP2, NUCKS1, NUCLEOLIN, NUDC, NUDCD2, NUDT1, NUDT14, NUDT15, NUDT16L1, NUDT21, NUDT8, NUSAP1, NUTF2, NXT1, NXT2, OAS1, OAZ1, OCEL1, OCIAD2, ODC1, OLIG1, OOEP, OR2B6, ORAI1, ORAI3, ORC6, ORMDL2, OSER1, OST4, OSTC, OXLD1, PA2G4, PABIR1, PABPC1, PABPC1L2A, PABPC4, PACSIN3, PAF1, PAFAH1B3, PAICS, PAIP1, PAIP2, PAM16, PARD6A, PARK7, PARP1, PARS2, PAXX, PBDC1, PBK, PCBD1, PCBP1, PCDHB5, PCGF1, PCLAF, PCNA, PCSK1N, PCYT2, PDAP1, PDCD2, PDCD5, PDCL, PDCL3, PDHA1, PDHB, PDIA3, PDIA6, PDK2, PDLIM1, PDLIM2, PDLIM4, PDRG1, PDXP, PDZD11, PEBP1, PEDS1-UBE2V1, PEF1, PEG10, PELO, PERP, PET100, PEX19, PFDN2, PFDN4, PFDN5, PFDN6, PFN1, PFN2, PGA5, PGAM1, PGAM4, PGAM5, PGD, PGK1, PGLS, PGM1, PGRMC1, PHAX, PHB1, PHB2, PHF19, PHF23, PHF5A, PHGDH, PHLDA1, PHLDA2, PHLDA3, PHPT1, PIERCE1, PIGP, PIH1D1, PIM2, PIM3, PIN1, PITHD1, PJA1, PKM, PLEKHA7, PLEKHJ1, PLEKHO1, PLIN2, PLIN3, PLK1, PLP2, PLVAP, PMAIP1, PMF1-BGLAP, PMVK, PNKD, PNPLA4, PNRC2, POLD2, POLE3, POLE4, POLR1D, POLR1E, POLR1F, POLR1H, POLR2C, POLR2E, POLR2F, POLR2G, POLR2H, POLR2I, POLR2J, POLR2K, POLR2L, POLR2M, POLR3GL, POLR3K, POMP, POP4, POP7, PPA1, PPAN, PPBP, PPDPF, PPIA, PPIB, PPIC, PPID, PPIE, PPIF, PPIH, PPIL1, PPM1G, PPM1M, PPP1CA, PPP1CC, PPP1R14A, PPP1R14B, PPP1R18, PPP1R1A, PPP1R35, PPP1R7, PPP2R1A, PPP4C, PQBP1, PRAF2, PRAMEF1, PRAMEF15, PRAMEF4, PRDX1, PRDX2, PRDX3, PRDX4, PRDX5, PRDX6, PRELID1, PRELID3B, PRKAR1A, PRMT1, PRMT6, PRPF19, PRPF31, PRPF38A, PRPS1, PRPS1L1, PRR13, PRR4, PRRX2, PRSS56, PRXL2A, PSENEN, PSIP1, PSMA1, PSMA2, PSMA4, PSMA5, PSMA6, PSMA7, PSMB1, PSMB10, PSMB2, PSMB3, PSMB4, PSMB5, PSMB6, PSMB7, PSMC1, PSMC3, PSMC3IP, PSMC4, PSMC5, PSMD10, PSMD13, PSMD2, PSMD3, PSMD4, PSMD6, PSMD7, PSMD8, PSMD9, PSME1, PSME2, PSMG1, PSMG3, PSRC1, PTBP1, PTGES3, PTMA, PTMS, PTOV1, PTP4A1, PTP4A2, PTPMT1, PTRHD1, PTTG1, PUF60, PUSL1, PXMP2, PYCARD, PYCR1, PYURF, QARS1, QNG1, QPRT, R3HCC1, RAB11B, RAB13, RAB1B, RAB32, RAB33A, RAB34, RAB39B, RAB3A, RAB4A, RAB5C, RAB5IF, RAB6D, RAB8A, RABAC1, RAC1, RAC3, RACK1, RAD1, RAD21, RAD23A, RAMAC, RAMACL, RAMP2, RAN, RANBP1, RARRES2, RASL11A, RBIS, RBM15B, RBM17, RBM18, RBM22, RBM3, RBM42, RBM7, RBM8A, RBMX2, RBP1, RBP7, RBX1, RCN2, RCOR2, RDH14, REPIN1, REX1BD, RFC4, RFK, RFPL4A, RFXANK, RGS19, RGS2, RHEB, RHOA, RHOC, RHOU, RIT1, RLN2, RNASE1, RNASE6, RNASEH2A, RNASEH2C, RNASEK, RND2, RNF113A, RNF181, RNF187, RNF26, RNF5, RNF7, RNH1, RNPS1, ROGDI, ROMO1, RP9, RPA2, RPA3, RPF1, RPL10, RPL10A, RPL11, RPL12, RPL13, RPL13A, RPL14, RPL15, RPL17, RPL17-C18orf32, RPL18, RPL18A, RPL19, RPL21, RPL22, RPL22L1, RPL23, RPL23A, RPL24, RPL26, RPL26L1, RPL27, RPL27A, RPL28, RPL29, RPL3, RPL30, RPL31, RPL32, RPL34, RPL35, RPL35A, RPL36, RPL36A, RPL36A-HNRNPH2, RPL36AL, RPL37, RPL37A, RPL38, RPL39, RPL39L, RPL4, RPL41, RPL5, RPL6, RPL7, RPL7A, RPL7L1, RPL8, RPL9, RPLP0, RPLP1, RPLP2, RPP21, RPP25, RPP25L, RPP40, RPS10, RPS10-NUDT3, RPS11, RPS12, RPS13, RPS14, RPS15, RPS15A, RPS16, RPS17, RPS18, RPS19, RPS19BP1, RPS2, RPS20, RPS21, RPS23, RPS24, RPS25, RPS26, RPS27, RPS27A, RPS27L, RPS28, RPS29, RPS3, RPS3A, RPS4X, RPS4Y1, RPS5, RPS6, RPS6KB2, RPS7, RPS8, RPS9, RPSA, RPSA2, RPUSD1, RRAGA, RRM1, RRP9, RRS1, RSL1D1, RSL24D1, RSRC2, RTF1, RTF2, RTL8A, RTL8B, RTL8C, RTN4R, RTRAF, RUVBL2, RWDD1, RWDD4, S100A1, S100A10, S100A11, S100A13, S100A16, S100A4, S100A6, S100A8, S100A9, S1PR4, SAC3D1, SAMD1, SAP18, SAP30, SBDS, SCAND1, SCOC, SDCBP, SDE2, SDF2L1, SDHAF1, SDHC, SDHD, SEC11A, SEC11C, SEC61B, SEC61G, SELENBP1, SELENOH, SELENOK, SELENOW, SEM1, SEPHS2, SEPTIN7, SERBP1, SERF1A, SERF1B, SERF2, SERPINA7, SERTAD1, SERTAD3, SET, SF3A1, SF3A3, SF3B1, SF3B2, SF3B4, SF3B5, SF3B6, SGF29, SGO1, SH2B1, SH3BGRL3, SHKBP1, SHMT2, SIGIRR, SIGLEC14, SIKE1, SINHCAF, SIPA1, SIVA1, SKP1, SLBP, SLC12A5, SLC25A1, SLC25A11, SLC25A3, SLC25A4, SLC25A5, SLC25A6, SLC2A1, SLC35A4, SLC35B1, SLC39A4, SLU7, SLX1A, SLX1B, SLX9, SMARCA5, SMARCE1, SMC2, SMC3, SMDT1, SMIM1, SMIM10, SMIM10L1, SMIM15, SMIM20, SMIM26, SMIM30, SMNDC1, SMPX, SMS, SNAI2, SNAPC2, SNAPC5, SNAPIN, SNCG, SNF8, SNN, SNRNP25, SNRNP27, SNRPA1, SNRPB, SNRPB2, SNRPC, SNRPD1, SNRPD2, SNRPD3, SNRPE, SNRPF, SNRPG, SNU13, SNX17, SNX3, SOD1, SOWAHC, SOWAHD, SOX11, SOX18, SOX4, SOX9, SPA17, SPACA9, SPAG4, SPAG7, SPATC1L, SPCS1, SPCS2, SPDL1, SPDYA, SPIN4, SPINT2, SPNS1, SPP1, SPRING1, SPRR2A, SRGN, SRI, SRM, SRP14, SRP68, SRP9, SRRM1, SRSF2, SRSF3, SRSF7, SRSF9, SSB, SSBP1, SSNA1, SSR2, SSR3, SSR4, SSRP1, SSU72, SSU72L1, SSU72L4, ST13, ST6GALNAC4, STBD1, STIP1, STK16, STMN1, STMN3, STMP1, STOML2, STRAP, STUB1, STX10, SUB1, SUGT1, SUMO1, SUMO2, SUMO3, SUPT16H, SUPT4H1, SURF1, SURF2, SVBP, SYCE1, SYF2, SYNCRIP, TACO1, TAF10, TAF11L8, TAF12, TAF7, TAF7L, TAF9, TAGLN2, TALDO1, TARBP2, TAS2R20, TAX1BP3, TBCA, TBCB, TBCC, TCEA2, TCEAL4, TCEAL5, TCEAL7, TCEAL8, TCEAL9, TCF24, TCP1, TECR, TEDC1, TEN1, TEX30, TFAM, TFF3, TGFB1I1, THAP1, THAP10, THAP11, THAP12, THAP5, THAP7, THG1L, THOC6, THOC7, THSD8, THYN1, TIMCC, TIMM10, TIMM10B, TIMM13, TIMM17A, TIMM17B, TIMM29, TIMM50, TIMM8A, TIMM8B, TIMP1, TINCR, TINF2, TK1, TKT, TLN1, TLNRD1, TM2D2, TMA7, TMBIM6, TMED1, TMED4, TMED9, TMEM100, TMEM106C, TMEM11, TMEM126A, TMEM134, TMEM141, TMEM147, TMEM14C, TMEM160, TMEM167A, TMEM167B, TMEM183A, TMEM203, TMEM205, TMEM208, TMEM216, TMEM219, TMEM250, TMEM256, TMEM258, TMEM31, TMEM50A, TMEM52, TMEM54, TMEM70, TMEM97, TMPO, TMSB10, TMSB15A, TMSB15B, TMSB4X, TMX2, TNFRSF12A, TOE1, TOMM20, TOMM22, TOMM40, TOMM5, TOMM6, TOMM7, TOP1, TOP2A, TOR2A, TP53RK, TP53TG3, TP53TG3B, TP53TG3C, TP53TG3D, TP53TG3E, TP53TG3F, TPBGL, TPGS1, TPI1, TPM2, TPM3, TPM4, TPRG1L, TPRKB, TPT1, TPX2, TRAF4, TRAPPC1, TRAPPC2B, TRAPPC2L, TRAPPC3, TRAPPC4, TRAPPC5, TRAPPC6A, TRIAP1, TRIL, TRIM28, TRIM39-RPP21, TRIM59, TRIM64, TRIM64B, TRIP6, TRIR, TRMT10C, TRMT112, TRMT6, TRPM5, TRPT1, TSC22D3, TSEN34, TSFM, TSN, TSPAN4, TSPYL1, TSPYL5, TSR2, TSR3, TSSC4, TSTD1, TTC4, TUBA1A, TUBA1B, TUBA1C, TUBB, TUBB2A, TUBB2B, TUBB3, TUBB4B, TUBG1, TUFM, TUSC1, TUSC2, TWF2, TXN, TXN2, TXNDC17, TXNL1, TXNL4A, TXNRD1, TYMS, TYROBP, U2AF1, UBA52, UBALD2, UBB, UBC, UBE2C, UBE2I, UBE2L3, UBE2L6, UBE2M, UBE2N, UBE2Q1, UBE2S, UBE2T, UBE2V1, UBE2V2, UBFD1, UBL4A, UBL5, UBL7, UBQLN2, UBTF, UBXN1, UBXN6, UCHL1, UCK1, UCP2, UFC1, UFD1, UHRF1, UNC119, UNCX, UNG, UQCC2, UQCC3, UQCC4, UQCR10, UQCR11, UQCRB, UQCRC1, UQCRFS1, UQCRH, UQCRQ, URGCP-MRPS24, UROD, USP1, USP27X, UTP11, UTP3, UXT, VAMP3, VAMP5, VAMP8, VARS1, VBP1, VCF2, VCP, VDAC1, VDAC2, VIM, VKORC1, VMA12, VMA21, VMA22, VPS25, VPS28, VPS35, VPS72, VSIG4, WBP1, WDR18, WDR46, WDR54, WDR74, WDR77, WDR83OS, WFDC2, WFIKKN1, WNT4, WNT6, XKR8, XRCC5, XRCC6, XTBD1, YBX1, YDJC, YEATS4, YIF1A, YIF1B, YIPF3, YOD1, YRDC, YWHAB, YWHAE, YWHAG, YWHAH, YWHAQ, YWHAZ, ZBTB14, ZBTB33, ZC3H15, ZCCHC12, ZCCHC3, ZCRB1, ZDHHC12, ZDHHC4, ZFAND2A, ZFP36L1, ZFPL1, ZMAT2, ZMYND19, ZNF22, ZNF322, ZNF358, ZNF428, ZNF503, ZNF511, ZNF511-PRAP1, ZNF518B, ZNF524, ZNF579, ZNF581, ZNF593, ZNF622, ZNF625, ZNF628, ZNF703, ZNF747, ZNF768, ZNF770, ZNF775, ZNF787, ZNF830, ZNHIT1, ZNHIT2, ZNHIT3, ZNRD2, ZPR1, ZWINT

Column: Table2.xlsx-Neural_like_dn-featurekey
Genes (902): ABCA5, ABCC4, ABLIM1, ACP1, ACSL3, ACSM6, ACTB, ADCY2, ADCY4, ADD3, ADGRG2, ADGRL1, AFF3, AGL, AGMO, AGPAT3, AIF1L, AKAP13, ALDH5A1, ALDOA, ANKMY1, ANKRD10, ANXA4, AOPEP, APOO, APRT, ARF5, ARHGAP10, ARHGAP11A, ARHGAP11B, ARHGAP24, ARHGAP6, ARHGEF28, ARHGEF3, ARL6IP1, ARMC3, ARMC9, ASPM, ATAD2, ATOSA, ATP5F1E, ATP5IF1, ATP5MC3, ATP5ME, ATP5MG, ATP6V0C, ATXN1, B2M, B4GALNT3, BACE2, BBLN, BBS9, BCAM, BCL11A, BCL2, BEX3, BEX4, BIRC5, BLM, BMPER, BNC2, BRCA2, BRI3, BRINP1, BRIP1, BST2, BTF3, BUB1, BUB1B, C1QTNF4, C1RL, C21orf58, C3orf52, C3orf70, CA12, CABLES1, CACNA1C, CADPS2, CALD1, CAMK1D, CATSPERT, CBFB, CCBE1, CCDC122, CCDC125, CCDC30, CCDC80, CCDC88C, CCNB1, CCND3, CD276, CD2AP, CD320, CD59, CD63, CD81, CD9, CDC14B, CDC25C, CDCA7L, CDH11, CDH7, CDK1, CDK14, CEACAM19, CEMIP, CENPF, CENPI, CENPK, CENPP, CENPU, CENPW, CEP135, CEP78, CFAP43, CFAP54, CFAP69, CFAP91, CFAP96, CHAF1A, CHCHD2, CHEK1, CHN2, CHRM2, CHST9, CHSY3, CIRBP, CITED1, CKLF, CKLF-CMTM1, CKS1B, CLDN4, CLIP4, CLSPN, CLTA, CMTM8, CMYA5, CNKSR3, CNTLN, CNTN5, CNTNAP2, COA1, COL13A1, COL1A1, COL25A1, COL26A1, COL2A1, COL3A1, COL4A1, COL4A2, COL6A3, COLEC12, COPG2, COPS9, COX4I1, COX5B, COX6A1, COX6B1, COX7A2, COX7A2L, COX7C, COX8A, COXFA4, CPD, CPED1, CPVL, CRABP2, CRTC3, CSNK1A1, CSNK1G1, CTDSPL, CTNNA1, CTSB, CTTNBP2, CUTA, CUX1, CXCL12, CYBA, CYP51A1, CYTH3, DAP, DAPL1, DCDC2, DDT, DDX17, DDX3Y, DEK, DEPDC1B, DEPTOR, DGKH, DHRS3, DHRSX, DIAPH3, DLGAP5, DNA2, DNAAF4, DNAI4, DNAJC1, DNMBP, DNMT3A, DOCK1, DOCK5, DOCK9, DOK6, DPCD, DPP6, DPY19L2, DRC11, DROSHA, DSCC1, DTL, DTWD2, DYNC2H1, DYNC2I1, DYNLL1, DZIP1, ECHDC2, EDAR, EEF1A1, EEF1B2, EEF1G, EEPD1, EFCAB11, EFCAB13, EFCAB6, EGFLAM, EIF5A, ELOB, EML4, EMP1, ENO1, ENOSF1, ENOX1, EPCAM, EPDR1, ERBIN, ERP29, ETV1, ETV4, ETV5, EVA1B, EVC2, EXOC4, EXPH5, EYA1, EYA4, F11R, FAM169A, FAM184A, FAM78B, FANCC, FANCD2OS, FANCI, FARP1, FAT1, FAU, FAXDC2, FBLN7, FBN1, FBXW4, FGF1, FHIP1A, FHIT, FKBP10, FKBP2, FLI1, FLRT2, FMC1-LUC7L2, FMN1, FNDC3A, FOXC1, FOXC2, FOXO1, FRAS1, FREM1, FTH1, FUS, FZD4, GAPDH, GAREM1, GAS1, GDNF, GGCT, GINS1, GLCCI1, GLI3, GLIS3, GMDS, GNB2, GNE, GNG5, GPC3, GPX8, GRAMD1B, GRIK4, GRIN2B, GRM7, GRTP1, GSTO2, GSTP1, GTF2H2, GTF2I, GTF2IRD1, GTSE1, GXYLT1, GXYLT2, H1-3, H2AZ1, H3-3A, H4C3, HAS2, HDAC7, HELLS, HGSNAT, HIBADH, HINT1, HIPK2, HMCN1, HMGA2, HMGB1, HMGB2, HMGXB4, HNRNPA1, HNRNPA2B1, HNRNPD, HNRNPK, HOMER2, HOOK1, HOXA10, HOXA11, HOXA3, HOXB7, HOXB9, HOXC4, HOXC6, HOXC9, HOXD10, HOXD11, HOXD9, HSDL2, HSPG2, HTR1F, HYAL2, HYDIN, IARS1, ID1, ID3, ID4, IDE, IFITM1, IFITM2, IFITM3, IFT88, IGF1, IGF2, IGFBP2, IL13RA1, IL1RAPL1, INPP4B, INS-IGF2, INSYN2A, IRF1, ITGA8, ITM2B, ITM2C, ITPR1, ITPR2, JMJD1C, KANK1, KATNAL2, KCNG3, KCNIP1, KCNK1, KCNQ1, KDELR2, KDM2B, KIAA0825, KIAA1217, KIF11, KIF15, KIF18A, KIF18B, KIF22, KIF23, KIF24, KIF26B, KIF27, KIF2C, KIF7, KLF12, KLHDC10, KNL1, KNTC1, KRABD1, KREMEN1, KRT18, KRT19, KRTCAP2, L3MBTL4, LAMA4, LAMB1, LAMC1, LAMP1, LAPTM4B, LBH, LCLAT1, LDB2, LDHA, LDLRAD4, LECT2, LEF1, LHFPL2, LIFR, LIPI, LLGL2, LMF1, LPAR1, LPIN2, LRATD1, LRBA, LRCH1, LRP4, LSR, LTBP1, LTBP3, LTBP4, LUC7L2, LY6E, LYPD1, LYPD6B, MACROH2A1, MAD2L1, MAMDC2, MAN2A1, MAP3K1, MAP3K20, MAP3K21, MAP3K5, MATR3, MBNL2, MBNL3, MBOAT1, MCM4, MDK, MECOM, MEIS1, MELK, MEOX1, MEOX2, MEST, MET, METTL26, MFAP2, MFGE8, MICOS10-NBL1, MIF, MIS18BP1, MKI67, MMP23B, MMP26, MMS22L, MNS1, MOK, MRC2, MRFAP1, MROH1, MRPL11, MRS2, MRTFB, MSH3, MSR1, MT-ATP6, MT-CO1, MT-CO2, MT-CO3, MT-CYB, MT-ND1, MT-ND2, MT-ND3, MT-ND4, MT-ND5, MT-ND6, MTARC2, MTHFS, MVB12A, MXD4, MYL12B, MYO1D, MYO5C, MZT2B, N4BP2L1, NAA38, NACA, NAT14, NBAS, NBL1, NBPF10, NBPF14, NCAPD3, NCAPG2, NCBP1, NDC80, NDN, NDUFA11, NDUFA13, NDUFAF8, NDUFB10, NDUFB11, NDUFB2, NDUFC2, NDUFS5, NET1, NFIA, NFIC, NKAIN3, NLGN4Y, NME1-NME2, NME2, NME3, NOL10, NOTCH2, NOTCH3, NPAS2, NPM1, NPW, NR2F1, NR2F2, NR3C2, NSA2, NSUN7, NT5DC1, NTRK2, NUCKS1, NUDT16L1, NUSAP1, OBSCN, OCIAD2, OMD, OOEP, OSBPL10, OXR1, P3H4, PACRG, PACS1, PAN3, PARD3, PARPBP, PARVA, PATJ, PAX2, PAX8, PCDH15, PCDHGA4, PCDHGB1, PCLAF, PCSK1N, PCSK5, PDE3A, PDE6B, PDE7B, PDGFC, PDGFD, PDIA4, PDLIM3, PDXDC1, PEBP1, PEG10, PFDN2, PFDN5, PFKP, PIAS2, PIEZO2, PIF1, PKM, PKP4, PLA2G12A, PLEKHA2, PLEKHA7, PLEKHG1, PLVAP, PLXDC2, POLE2, POLQ, POSTN, PPARA, PPIA, PPIB, PPP1R9A, PRDX2, PRELID1, PRELID2, PRKAR1A, PRKAR1B, PRKCB, PRKG1, PROM1, PRSS23, PRXL2A, PTBP3, PTMA, PTPN14, PTPRG, PTPRJ, PTPRM, PVR, RAB13, RAC1, RACK1, RAD51AP1, RAD9A, RALYL, RANBP1, RANBP17, RASSF3, RBBP8, RBM47, RDH10, REST, RETREG1, REV3L, RFC3, RFC5, RGL3, RGS17, RHEB, RHPN1, RIC1, RNASEK, RNF217, RNLS, RORA, RPL10, RPL10A, RPL11, RPL12, RPL13, RPL13A, RPL15, RPL17, RPL17-C18orf32, RPL18, RPL18A, RPL19, RPL21, RPL22, RPL23, RPL23A, RPL24, RPL26, RPL27, RPL27A, RPL28, RPL29, RPL3, RPL30, RPL31, RPL32, RPL34, RPL35, RPL35A, RPL36, RPL36A, RPL36AL, RPL37, RPL37A, RPL38, RPL39, RPL4, RPL41, RPL5, RPL6, RPL7, RPL7A, RPL8, RPL9, RPLP1, RPLP2, RPS10, RPS11, RPS12, RPS13, RPS14, RPS15, RPS15A, RPS16, RPS17, RPS18, RPS19, RPS2, RPS20, RPS21, RPS23, RPS24, RPS25, RPS27, RPS27A, RPS28, RPS29, RPS3, RPS3A, RPS4X, RPS4Y1, RPS6, RPS7, RPS8, RPS9, RRM1, RRM2, RSPO3, RTKN2, S100A11, S100A13, SAMD11, SEC11A, SEC24D, SEC61B, SELENOH, SEMA3F, SEPHS1, SERF1A, SERF1B, SERP2, SERPINB6, SET, SF3B5, SFXN2, SGCZ, SGPP2, SH2D4A, SH3D19, SH3GL3, SH3RF3, SH3YL1, SHISA2, SHISA8, SHISA9, SHROOM3, SIL1, SIPA1L1, SIX1, SIX2, SKP1, SLC12A7, SLC15A1, SLC35D4, SLC44A1, SLC7A11, SLC7A8, SLC9C1, SLCO1A2, SLCO2A1, SLF1, SLFN13, SLIT3, SMAD3, SMAD6, SMC2, SMC4, SMDT1, SMOC2, SNRPD1, SNRPF, SNTB1, SNTG2, SOBP, SPAG17, SPARC, SPATA16, SPDYA, SPICE1, SPIN1, SPOCK3, SPRED1, SPRED2, SPRY1, SRSF3, SSR2, STARD13, STAT4, STK24, STK32A, STK33, STK39, STOX1, STXBP5, STXBP6, SUCLA2, SUCLG2, SUGCT, SULT1A1, SUMO2, SUSD1, SYK, SYTL2, TACC3, TANC1, TBC1D1, TBC1D4, TBC1D8, TBL1Y, TBX15, TBXAS1, TCF7L1, TCF7L2, TDRD3, TEX15, TEX9, THSD4, TICRR, TIMP1, TLCD4, TLL1, TMA7, TMBIM6, TMCC3, TMCO1, TMED9, TMEM100, TMEM117, TMEM132D, TMEM245, TMEM258, TMEM98, TMPO, TMSB10, TNC, TNFAIP8, TNFRSF10B, TNFRSF1A, TNS3, TOMM7, TOP2A, TPRG1, TPST1, TPT1, TPX2, TRABD2B, TRAF3, TRANK1, TRIL, TRIM56, TRMT112, TRPM5, TSBP1, TSC22D1, TSGA10, TSPAN2, TSPAN3, TSTD1, TTC39B, TTK, TUBA1B, TUBB4B, TUSC3, TXN, TXNIP, TXNRD1, TYMS, TYW1, UACA, UBA52, UBB, UBE2C, UBE2H, UHRF1, UNC5B, UNC5C, UNCX, UPP2, UQCRH, UQCRQ, URGCP-MRPS24, USP9Y, UTY, VDAC2, VEGFB, WASF3, WEE1, WFDC2, WT1, WWC2, WWOX, YAP1, YBX3, YWHAE, ZFP36L1, ZHX2, ZNF334, ZNF395, ZNF423, ZNF492, ZNF544, ZNF571, ZNF595, ZNF662, ZNF718, ZNF721, ZNF726, ZNF727, ZNF793, ZNF827, ZNF90
